Paper: PMC11760714
Gene lists read by software from the paper's tables and supplementary files (Rummagene). Names were converted to human gene symbols, whatever the organism studied; row order is not kept.

Column: 13048_2025_Article_1598.nxml--GENE
Genes (7): UGT2B7 UGT2B15 UGT2B28 UGT2B4 UGT2B17 UGT2B10 GAPDH
